Source: Rummagene, which extracts columns of genes from supplementary tables. Genes are given as human symbols even where the study used another organism, and not in the table's order.

Genes (6): CXCL12, FAP, GAPDH, IGF2, MMP2, MMP9
Column: main.nxml--Primers

Paper: PMC11700637
